Paper: PMC7447066
Source: Rummagene, which extracts columns of genes from supplementary tables. Genes are given as human symbols even where the study used another organism, and not in the table's order.

Column: pone.0237884.s001.docx-0-Sample_Code
Caption: a sum over the entire dimer, net variation remains relatively constant across the simulations (**S1 Table**)  Normalized dimer variation.(DOCX)  Click here for additional data file
Genes (5): MAB21L3, DIO3, AR, DIO2, ACKR2
